Source: Rummagene, which extracts columns of genes from supplementary tables. Genes are given as human symbols even where the study used another organism, and not in the table's order.

Genes (20): BCL2A1 CGGBP1 HLA-A HLA-B HLA-DOA HLA-DOB IFI16 MECR ORC4 PRR4 PTK2B RBM23 TAOK3 TLR1 TOMM7 TRDMT1 TRIM26 TTC9C UTP6 WDFY4
Column: mmc4.xlsx-GM12878-ASAS_GENE
Caption: 0.8 linkage disequilibrium (LD) with GWAS trait/disease-associated SNPs in the NHGRI-EBI GWAS catalog (v1.0.2)22 (**Table S3**)  Table S3. List of ASAS Signals Linked to GWAS Signals

Genes (15): AP2B1 ARPC1B ATP6V0B BCL2A1 CEP20 HLA-C HLA-DQA1 HLA-DQB1 HNRNPK LGALS9 NAP1L1 NT5C3B RPAIN SIRPG TRIM26
Column: mmc4.xlsx-CEU-ASAS_GENE
Caption: 0.8 linkage disequilibrium (LD) with GWAS trait/disease-associated SNPs in the NHGRI-EBI GWAS catalog (v1.0.2)22 (**Table S3**)  Table S3. List of ASAS Signals Linked to GWAS Signals

Genes (11): ARPC1B EIF4E HLA-C HLA-DQA1 HLA-DQB1 HNRNPK LGALS9 NT5C3B PRPSAP2 PSMG1 RPAIN
Column: mmc4.xlsx-FIN-ASAS_GENE
Caption: 0.8 linkage disequilibrium (LD) with GWAS trait/disease-associated SNPs in the NHGRI-EBI GWAS catalog (v1.0.2)22 (**Table S3**)  Table S3. List of ASAS Signals Linked to GWAS Signals

Genes (10): CEP20 HLA-C HLA-DQB1 IFI16 LGALS9 PSMG1 STYXL1 TAF11 TRIM26 WDFY4
Column: mmc4.xlsx-GBR-ASAS_GENE
Caption: 0.8 linkage disequilibrium (LD) with GWAS trait/disease-associated SNPs in the NHGRI-EBI GWAS catalog (v1.0.2)22 (**Table S3**)  Table S3. List of ASAS Signals Linked to GWAS Signals

Genes (10): ATP6V0B EIF4E EXOC3 HLA-C HLA-DQA1 HLA-DQB1 ITPA LGALS9 RSU1 UQCRH
Column: mmc4.xlsx-TSI-ASAS_GENE
Caption: 0.8 linkage disequilibrium (LD) with GWAS trait/disease-associated SNPs in the NHGRI-EBI GWAS catalog (v1.0.2)22 (**Table S3**)  Table S3. List of ASAS Signals Linked to GWAS Signals

Genes (11): ATP6V0B HAGH HLA-C HLA-DQA1 HLA-DQB1 HNRNPK ILF3 LGALS9 MPI SCFD1 TRAF3IP2
Column: mmc4.xlsx-YRI-ASAS_GENE
Caption: 0.8 linkage disequilibrium (LD) with GWAS trait/disease-associated SNPs in the NHGRI-EBI GWAS catalog (v1.0.2)22 (**Table S3**)  Table S3. List of ASAS Signals Linked to GWAS Signals

Genes (72): AGFG1 AIMP2 ALKBH3 AMDHD2 ARFGAP3 ARID1B ASB2 ATP5MK BCL2A1 C19orf12 CD200 CGGBP1 CLCN3 COPE CPNE7 CRELD2 DAD1 DCXR DDIAS ELP2 EP400 FANCM FCRLA FERMT2 FOXRED1 GEMIN2 GLE1 HGS HLA-A HLA-B HLA-DOA HLA-DOB IFI16 INPP5B ITGB2 KLHDC4 MCOLN2 MCPH1 MECR MED16 MED17 MOB3A MTERF4 MTRF1L MX1 NAGK ORC4 P3H2 PCGF3 PHF11 PRR4 PTK2B RBM23 RELL2 RHOH RSU1 SH3BP2 SNX11 SON TAMM41 TAOK3 TBC1D10A TLR1 TLR10 TOMM7 TPCN2 TRDMT1 TRIM26 TTC9C UBE4A UTP6 WDFY4
Column: mmc3.xlsx-GM12878-ASAS_GENE
Caption: PAIRADISE identified 116 significant ASAS events (i.e., AS event-SNP pairs) at FDR ≤ 10% (**Table S2**)  Table S2. List of Significant ASAS Events in GM12878 and Five Geuvadis Populations

Genes (39): AKIP1 ANXA6 AP2B1 APIP ARPC1B ATP5MJ ATP6V0B BCL2A1 CASP3 CEP20 CMC2 CNN2 CR2 DUSP22 EPSTI1 ERMARD HLA-C HLA-DQA1 HLA-DQB1 HNRNPK IFI44L LGALS9 LGMN MPRIP NAP1L1 NT5C3B OMA1 PARL PAX5 RPAIN RSU1 SCAMP3 SEC31A SIRPG SLAMF1 SLC12A8 TARBP1 TRIM26 UQCRH
Column: mmc3.xlsx-CEU-ASAS_GENE
Caption: PAIRADISE identified 116 significant ASAS events (i.e., AS event-SNP pairs) at FDR ≤ 10% (**Table S2**)  Table S2. List of Significant ASAS Events in GM12878 and Five Geuvadis Populations

Genes (36): AHCTF1 ANXA6 APIP APOL1 ARPC1B ATP5MJ CASP3 CGGBP1 CMC2 CNN2 EIF4E EPS15 EPSTI1 ERMARD HLA-B HLA-C HLA-DQA1 HLA-DQB1 HNRNPK LAMTOR4 LGALS9 LGMN MRPL32 NDUFS4 NSUN2 NT5C3B PARL PRPSAP2 PSMG1 RHOH RPAIN SLC12A8 TARBP1 TMEM18 UQCRH VPS13A
Column: mmc3.xlsx-FIN-ASAS_GENE
Caption: PAIRADISE identified 116 significant ASAS events (i.e., AS event-SNP pairs) at FDR ≤ 10% (**Table S2**)  Table S2. List of Significant ASAS Events in GM12878 and Five Geuvadis Populations

Genes (34): ANXA6 APIP CASP3 CD320 CD59 CEP20 CGGBP1 CMC2 ERMARD HLA-B HLA-C HLA-DQB1 IFI16 IFI44L LGALS9 LGMN MICOS10 MRPL32 MRPL9 NDUFV3 OMA1 OPTN PSMG1 RHOH RPAIN RSU1 STYXL1 SUSD3 TAF11 TARBP1 TMEM18 TRIM26 UBE2I WDFY4
Column: mmc3.xlsx-GBR-ASAS_GENE
Caption: PAIRADISE identified 116 significant ASAS events (i.e., AS event-SNP pairs) at FDR ≤ 10% (**Table S2**)  Table S2. List of Significant ASAS Events in GM12878 and Five Geuvadis Populations

Genes (31): ANXA2 ANXA6 APIP ATP6V0B CASP3 CCDC50 CMC2 EIF4E EPSTI1 ERMARD EXOC3 HLA-B HLA-C HLA-DQA1 HLA-DQB1 HMMR ITGB2 ITPA LGALS9 LGMN MRPL32 MX1 NT5C3B PARL RHOH RPAIN RSU1 TARBP1 UBE2I UQCRH VTI1B
Column: mmc3.xlsx-TSI-ASAS_GENE
Caption: PAIRADISE identified 116 significant ASAS events (i.e., AS event-SNP pairs) at FDR ≤ 10% (**Table S2**)  Table S2. List of Significant ASAS Events in GM12878 and Five Geuvadis Populations

Genes (66): ANXA6 AP2B1 AP3M1 ARMC10 ARPC1B ATP5MF ATP6V0B BCL2A1 C19orf53 CCDC32 CD38 CD59 CEP20 CMC2 COPE COX20 CR2 DYRK4 ELP2 EPSTI1 ERMARD FCHSD2 FCRL5 FGD2 GUK1 HAGH HDLBP HLA-B HLA-C HLA-DPA1 HLA-DQA1 HLA-DQB1 HMSD HNRNPC HNRNPK IFI44L IL10RA IL32 ILF3 LGALS9 MCOLN2 MFF MIOS MPI MRPL32 NT5C3B ORAI2 PACSIN2 PKN1 PRPSAP2 PSMG1 RABEPK RHOT2 RPAIN RPS27 SCARB1 SCFD1 SCO2 SLC25A23 SLC30A5 SUSD3 TARBP1 THEMIS2 TIMCC TRAF3IP2 VRK3
Column: mmc3.xlsx-YRI-ASAS_GENE
Caption: PAIRADISE identified 116 significant ASAS events (i.e., AS event-SNP pairs) at FDR ≤ 10% (**Table S2**)  Table S2. List of Significant ASAS Events in GM12878 and Five Geuvadis Populations

Paper: PMC7477012
